Source: Rummagene, which extracts columns of genes from supplementary tables. Genes are given as human symbols even where the study used another organism, and not in the table's order.

Genes (19): BIRC3 TP53 CCND1 CDKN1A CCND3 STAG2 NFE2L2 ARID1A SPOCD1 VEGFA MAP4K1 DAB2 HRAS FGFR3 FGF2 AKT1 MKI67 IDO1 ANXA10
Column: cancers-15-02149.nxml--Gene
Caption: **Table 3**  Cancer-specific survival-related gene expression signatureHRASCDKN1AMAP4K1NFE2L2TP53FGF2IDO1DAB2FGFR3ANXA10CCND1AKT1SPOCD1ARID1AMKI67CCND3BIRC3VEGFASTAG2

Paper: PMC10093178
